Paper: PMC4298731 (part 3 of 3)
Source: Rummagene, which extracts columns of genes from supplementary tables. Genes are given as human symbols even where the study used another organism, and not in the table's order.

Column: srep07857-s2.xls-SI_04_SCNA_SNP_genes_del-Unnamed_122
Caption: Supplementary InformationSupplementary tables
Genes (13): SLCO2A1 TCN1 DNAJB4 RSL24D1 ARHGAP26 FHIP2B GIT2 VHL OR4F29 CYP46A1 INTS6 NDUFAF1 PDS5B

Column: srep07857-s2.xls-SI_04_SCNA_SNP_genes_del-Unnamed_123
Caption: Supplementary InformationSupplementary tables
Genes (12): CKAP2 RSL24D1 VIPR1 NUAK1 GLMN NUSAP1 TM7SF2 HLTF FSTL4 MYCBP2 PAPOLA MTMR9

Column: srep07857-s2.xls-SI_04_SCNA_SNP_genes_del-Unnamed_124
Caption: Supplementary InformationSupplementary tables
Genes (12): VWA8 ACOT2 EMC4 DDX20 SOX2 TRAF6 HMBOX1 NUFIP1 RBM19 NUSAP1 ATP10B WNT5A

Column: srep07857-s2.xls-SI_04_SCNA_SNP_genes_del-Unnamed_125
Caption: Supplementary InformationSupplementary tables
Genes (13): SYCE1L NBEA RNF10 EMC4 SSR3 ZC3H13 WNT7A SPTBN5 TMED10 MCPH1 JADE2 SCGB1A1 CLCA4

Column: srep07857-s2.xls-SI_04_SCNA_SNP_genes_del-Unnamed_126
Caption: Supplementary InformationSupplementary tables
Genes (12): MTF2 VEGFB SPTBN5 OXGR1 SPART PTPN21 NR1H4 XPC CTDSPL2 PPP1R3B LARP1 SST

Column: srep07857-s2.xls-SI_04_SCNA_SNP_genes_del-Unnamed_127
Caption: Supplementary InformationSupplementary tables
Genes (11): BEST1 KLF13 HARS2 LRCH1 SH2B3 CTDSPL2 NTNG1 NUDT18 ERG28 PCDH17 ZNF35

Column: srep07857-s2.xls-SI_04_SCNA_SNP_genes_del-Unnamed_128
Caption: Supplementary InformationSupplementary tables
Genes (12): GEMIN5 VASH1 RGCC DOCK5 DUOX1 WDR47 TF BRPF1 ARPC3 WT1 KLF13 MTUS2

Column: srep07857-s2.xls-SI_04_SCNA_SNP_genes_del-Unnamed_129
Caption: Supplementary InformationSupplementary tables
Genes (13): PLXNC1 C16orf95 DOCK9 MED4 IFRD2 MAGEL2 DUOX1 TP53TG3C PCDHGA12 ZBTB1 USP33 SF1 TFDP2

Column: srep07857-s2.xls-SI_04_SCNA_SNP_genes_del-Unnamed_130
Caption: Supplementary InformationSupplementary tables
Genes (12): MAGEL2 REEP4 LRRTM2 ZFPL1 DLL4 MPHOSPH9 MAPKAPK3 DNAJC15 CLCC1 TFRC SNW1 TGDS

Column: srep07857-s2.xls-SI_04_SCNA_SNP_genes_del-Unnamed_131
Caption: Supplementary InformationSupplementary tables
Genes (13): PCNX1 INO80 SLITRK5 SEMA3B CCDC69 STMN4 ALG5 TTC34 CAMKK2 ADGRL2 DLL4 PDHX THPO

Column: srep07857-s2.xls-SI_04_SCNA_SNP_genes_del-Unnamed_132
Caption: Supplementary InformationSupplementary tables
Genes (12): FBXL3 INO80 FOSL1 PCDHB5 ZNF280D SOX7 SEC62 TTLL5 SLMAP ZNF268 VPS36 BTBD8

Column: srep07857-s2.xls-SI_04_SCNA_SNP_genes_del-Unnamed_133
Caption: Supplementary InformationSupplementary tables
Genes (12): MANF PHF11 TP53TG3B SACS TRAFD1 TRPM7 FAM167A RCOR1 TM4SF4 BBOX1 SLC35A3 MINDY2

Column: srep07857-s2.xls-SI_04_SCNA_SNP_genes_del-Unnamed_134
Caption: Supplementary InformationSupplementary tables
Genes (12): INTS6 ZNF280D TMED2 SLC35G5 KLHL3 COLQ LRRC8B TRH UFM1 SLC43A1 PPP1R14D SYNE2

Column: srep07857-s2.xls-SI_04_SCNA_SNP_genes_del-Unnamed_135
Caption: Supplementary InformationSupplementary tables
Genes (11): MTMR10 TRPM7 NDFIP2 HAVCR1 LATS2 TRPC1 DGKZ PACS2 ACOX2 LPAR3 ERP29

Column: srep07857-s2.xls-SI_04_SCNA_SNP_genes_del-Unnamed_136
Caption: Supplementary InformationSupplementary tables
Genes (10): CKAP2 ZNF770 CKAP4 BAP1 BIVM CHST1 UPK1B ANGEL1 DDAH1 PPP1R14D

Column: srep07857-s2.xls-SI_04_SCNA_SNP_genes_del-Unnamed_137
Caption: Supplementary InformationSupplementary tables
Genes (10): RWDD3 NUFIP1 SOHLH2 API5 UMPS MTMR10 PPP1R13B FAM86B1 GCN1 EOMES

Column: srep07857-s2.xls-SI_04_SCNA_SNP_genes_del-Unnamed_138
Caption: Supplementary InformationSupplementary tables
Genes (11): ERI1 SLC9D1 CLRN1 METAP2 HYAL3 HAUS2 DICER1 ZZZ3 MADD ZNF770 CYFIP2

Column: srep07857-s2.xls-SI_04_SCNA_SNP_genes_del-Unnamed_139
Caption: Supplementary InformationSupplementary tables
Genes (11): SDS ZIC1 PKD2L2 LONRF1 ZFYVE26 CAMK1 RMDN3 CTSF ENOX1 NBEA PTPN22

Column: srep07857-s2.xls-SI_04_SCNA_SNP_genes_del-Unnamed_140
Caption: Supplementary InformationSupplementary tables
Genes (12): HAUS2 CNBP TTC9 OXGR1 ARGLU1 BHLHE40 GLIPR1 AK5 DNAJC17 IL17B BANF1 CHMP7

Column: srep07857-s2.xls-SI_04_SCNA_SNP_genes_del-Unnamed_141
Caption: Supplementary InformationSupplementary tables
Genes (11): FLRT2 DCUN1D2 MAT2B RAB35 RP1L1 HYAL2 PCDH17 RMDN3 RPS6KA4 ZNF80 MNS1

Column: srep07857-s2.xls-SI_04_SCNA_SNP_genes_del-Unnamed_142
Caption: Supplementary InformationSupplementary tables
Genes (11): RCBTB1 HESX1 CLDN23 PLEKHG3 DNAJC17 AIP RGCC ZNF148 SNRNP35 MRPL22 NOP10

Column: srep07857-s2.xls-SI_04_SCNA_SNP_genes_del-Unnamed_143
Caption: Supplementary InformationSupplementary tables
Genes (11): MYO5C KAT2B PCDHB1 NUDT15 KERA MNS1 SIPA1L1 SYT7 RAB7A MED4 VPS37A

Column: srep07857-s2.xls-SI_04_SCNA_SNP_genes_del-Unnamed_144
Caption: Supplementary InformationSupplementary tables
Genes (12): BSN KCNAB1 DCAF4 NSMCE3 NKX2-6 DNAJC15 NOP10 KRR1 GPALPP1 CHIA SART1 SAR1B

Column: srep07857-s2.xls-SI_04_SCNA_SNP_genes_del-Unnamed_145
Caption: Supplementary InformationSupplementary tables
Genes (12): SGCZ DCTN4 FIBP SUPT20H LIMD1 KIF26A ATOSA ALG5 FXR1 GPSM2 PRDM4 MYO5C

Column: srep07857-s2.xls-SI_04_SCNA_SNP_genes_del-Unnamed_146
Caption: Supplementary InformationSupplementary tables
Genes (12): EMC7 ANKRD10 CCRL2 DEFB104A SOX14 VPS36 CIT SLC25A24 LYSET MTA2 MZB1 NSMCE3

Column: srep07857-s2.xls-SI_04_SCNA_SNP_genes_del-Unnamed_147
Caption: Supplementary InformationSupplementary tables
Genes (11): ATOSA PLEK2 POLR1D PWP1 PAIP2 RAB20 BFSP2 UBE2L6 RPL14 DNTTIP2 PAK6

Column: srep07857-s2.xls-SI_04_SCNA_SNP_genes_del-Unnamed_148
Caption: Supplementary InformationSupplementary tables
Genes (10): RUVBL1 FICD CDKL3 DTWD1 PRAG1 EMC7 CRYL1 NAXD TMED5 SEC22C

Column: srep07857-s2.xls-SI_04_SCNA_SNP_genes_del-Unnamed_149
Caption: Supplementary InformationSupplementary tables
Genes (11): TP63 RRP9 UGGT2 PAK6 PEBP4 PHF11 KNL1 PCDH12 SH3GLB1 NUDT4 MLH3

Column: srep07857-s2.xls-SI_04_SCNA_SNP_genes_del-Unnamed_150
Caption: Supplementary InformationSupplementary tables
Genes (11): POMP KCNH5 LRRFIP2 AVEN CDCA2 FAM13B FZD10 DTWD1 CHRD HAO2 PCID2

Column: srep07857-s2.xls-SI_04_SCNA_SNP_genes_del-Unnamed_151
Caption: Supplementary InformationSupplementary tables
Genes (10): THSD1 B4GALT4 SNX7 KNL1 PHLDA1 UFM1 FAM53C ESCO2 CACNA2D2 ATP10A

Column: srep07857-s2.xls-SI_04_SCNA_SNP_genes_del-Unnamed_152
Caption: Supplementary InformationSupplementary tables
Genes (11): TRIM33 FBXO16 SLC22A14 GJD2 B3GALNT1 AVEN REEP2 CYSLTR2 MLXIP GPR132 ATP8A2

Column: srep07857-s2.xls-SI_04_SCNA_SNP_genes_del-Unnamed_153
Caption: Supplementary InformationSupplementary tables
Genes (10): POMT2 RPH3A IL17D SPRYD7 STARD9 SLC22A13 LARS1 DPH5 ATP10A SNX4

Column: srep07857-s2.xls-SI_04_SCNA_SNP_genes_del-Unnamed_154
Caption: Supplementary InformationSupplementary tables
Genes (11): P2RX2 COG6 TNFSF10 TDRP CXXC5 GJD2 GPR88 COQ6 NDFIP2 SH3BP5 VPS18

Column: srep07857-s2.xls-SI_04_SCNA_SNP_genes_del-Unnamed_155
Caption: Supplementary InformationSupplementary tables
Genes (11): STARD9 SLC4A7 KLHL1 TRMT13 KDM3B FCF1 MPHOSPH8 GMPS FBXO21 ERICH1 SQOR

Column: srep07857-s2.xls-SI_04_SCNA_SNP_genes_del-Unnamed_156
Caption: Supplementary InformationSupplementary tables
Genes (11): SLC22A6 NR1I2 RDH11 RSBN1 ZNF106 RBM26 SOHLH2 VPS18 SETD1B RBM27 VGLL4

Column: srep07857-s2.xls-SI_04_SCNA_SNP_genes_del-Unnamed_157
Caption: Supplementary InformationSupplementary tables
Genes (11): ENOX1 SLC22A8 RFX7 SQOR BLTP3B EDEM1 ZNHIT6 PCDH20 SERPINA10 C8orf48 EIF2B5

Column: srep07857-s2.xls-SI_04_SCNA_SNP_genes_del-Unnamed_158
Caption: Supplementary InformationSupplementary tables
Genes (11): ANKLE2 GIPC2 ZNF106 GLRX5 MBD4 UPF3A RCBTB1 DCAF1 NRXN2 AFG2B ZNF596

Column: srep07857-s2.xls-SI_04_SCNA_SNP_genes_del-Unnamed_159
Caption: Supplementary InformationSupplementary tables
Genes (11): CHAC1 H1-10 POGLUT2 LPXN GDAP2 CUX2 RFX7 WDR55 COX16 PSPC1 TBC1D5

Column: srep07857-s2.xls-SI_04_SCNA_SNP_genes_del-Unnamed_160
Caption: Supplementary InformationSupplementary tables
Genes (12): NUDT15 CARS2 R3HCC1 USP13 TENT5C ATP6V1D ANKHD1 WASHC4 PEX16 AFG2B TATDN2 KATNBL1

Column: srep07857-s2.xls-SI_04_SCNA_SNP_genes_del-Unnamed_161
Caption: Supplementary InformationSupplementary tables
Genes (12): ATP8B4 FADS2 KALRN IP6K1 GPALPP1 OBI1 PALMD EVL THG1L PRSS55 CHAC1 MED13L

Column: srep07857-s2.xls-SI_04_SCNA_SNP_genes_del-Unnamed_162
Caption: Supplementary InformationSupplementary tables
Genes (12): FNBP1L ZDHHC17 MAPK8IP1 TMCO6 WDR76 KATNBL1 NAA16 TNFRSF19 GSKIP CLDN1 EPM2AIP1 C8orf74

Column: srep07857-s2.xls-SI_04_SCNA_SNP_genes_del-Unnamed_163
Caption: Supplementary InformationSupplementary tables
Genes (12): RNASEH2B TMEM62 SUPT20H SIRT4 MAP3K13 LGI3 ATP8B4 TRANK1 TP53I11 ST7L CINP GALNT10

Column: srep07857-s2.xls-SI_04_SCNA_SNP_genes_del-Unnamed_164
Caption: Supplementary InformationSupplementary tables
Genes (12): SEMA6D PITPNM1 WDR76 DHRS12 ABCB9 RBM22 SLC33A1 UGGT2 PRPF38B ASB2 DEFB105A SRGAP3

Column: srep07857-s2.xls-SI_04_SCNA_SNP_genes_del-Unnamed_165
Caption: Supplementary InformationSupplementary tables
Genes (12): PCDHGC5 RIN1 SPG11 DEFB106A LRRC8D ZFYVE1 ISCU TMEM62 GRTP1 IQSEC1 CPAP COPB2

Column: srep07857-s2.xls-SI_04_SCNA_SNP_genes_del-Unnamed_166
Caption: Supplementary InformationSupplementary tables
Genes (12): DLEC1 PRMT6 CPSF2 BORA PCDHGC4 TESMIN DEFB107A RIMBP2 THSD1 ELL3 ADIPOQ SEMA6D

Column: srep07857-s2.xls-SI_04_SCNA_SNP_genes_del-Unnamed_167
Caption: Supplementary InformationSupplementary tables
Genes (11): EXOG MCOLN3 CHST2 KCNK10 ATG13 POLR2M RUBCNL SPG11 PCDHGB7 ATP6V0A2 RNF17

Column: srep07857-s2.xls-SI_04_SCNA_SNP_genes_del-Unnamed_168
Caption: Supplementary InformationSupplementary tables
Genes (12): DEFB130A PROSER1 XYLB CYSLTR2 CORO1C NIPA2 CDCA4 PCDHGB6 SLC22A15 STXBP5L ELL3 CKAP5

Column: srep07857-s2.xls-SI_04_SCNA_SNP_genes_del-Unnamed_169
Caption: Supplementary InformationSupplementary tables
Genes (12): RNF7 MGAT4C OXSR1 NRDE2 PCDHGB5 RNPC3 COXFA4L3 SPRYD7 TDRD3 POLR2M CCS NEIL2

Column: srep07857-s2.xls-SI_04_SCNA_SNP_genes_del-Unnamed_170
Caption: Supplementary InformationSupplementary tables
Genes (11): NR1D2 GUCA1C RCE1 NIPA2 COG6 LRIF1 CDIN1 ATG2B FBXW8 CDADC1 PCDHGB3

Column: srep07857-s2.xls-SI_04_SCNA_SNP_genes_del-Unnamed_171
Caption: Supplementary InformationSupplementary tables
Genes (11): PCDHGB2 UBR7 COXFA4L3 KLHL1 HSPB8 SPPL2A PDCD6IP CAB39L CTTNBP2NL NAALADL1 IQCB1

Column: srep07857-s2.xls-SI_04_SCNA_SNP_genes_del-Unnamed_172
Caption: Supplementary InformationSupplementary tables
Genes (12): DZIP3 INKA2 HCAR1 NR1H3 PCDHGB1 XKR6 PARP3 ZFYVE19 DIAPH3 CDIN1 EXD2 RBM26

Column: srep07857-s2.xls-SI_04_SCNA_SNP_genes_del-Unnamed_173
Caption: Supplementary InformationSupplementary tables
Genes (11): RUBCN CCDC70 SPPL2A VRTN ARPC4 PCDHGA11 UTP20 CGNL1 XPO4 DPP3 KYAT3

Column: srep07857-s2.xls-SI_04_SCNA_SNP_genes_del-Unnamed_174
Caption: Supplementary InformationSupplementary tables
Genes (11): PCDH20 KCNK7 SYNJ2BP FRMD5 ZFYVE19 ZNF197 MRPL42 TMEM167B PCDHGA10 ECE2 COG3

Column: srep07857-s2.xls-SI_04_SCNA_SNP_genes_del-Unnamed_175
Caption: Supplementary InformationSupplementary tables
Genes (12): PCDHGA9 RBM6 SETDB2 OLFML3 SLC39A9 MRPL57 HIPK3 MICU3 IFT81 CGNL1 TSC22D2 DISP2

Column: srep07857-s2.xls-SI_04_SCNA_SNP_genes_del-Unnamed_176
Caption: Supplementary InformationSupplementary tables
Genes (10): KBTBD7 PCDHGA7 P2RY14 CHRFAM7A CCDC59 OBI1 AMIGO1 RBM5 FRMD5 RASGRP2

Column: srep07857-s2.xls-SI_04_SCNA_SNP_genes_del-Unnamed_177
Caption: Supplementary InformationSupplementary tables
Genes (11): FAM216A SLITRK6 SMC4 SCARA5 GLYAT ODF2L NAA16 NME6 PCDHGA6 FLVCR2 DISP2

Column: srep07857-s2.xls-SI_04_SCNA_SNP_genes_del-Unnamed_178
Caption: Supplementary InformationSupplementary tables
Genes (10): ABCC5 HCFC2 CDK2AP2 PCDHGA5 CHRFAM7A ELAPOR1 EBPL RNASEH2B GPATCH2L CTDSPL

Column: srep07857-s2.xls-SI_04_SCNA_SNP_genes_del-Unnamed_179
Caption: Supplementary InformationSupplementary tables
Genes (10): DHRS12 TMTC4 PPP4R3A PTBP2 ARHGAP11B EIF1B SYCP3 PCDHGA4 TCIRG1 COX17

Column: srep07857-s2.xls-SI_04_SCNA_SNP_genes_del-Unnamed_180
Caption: Supplementary InformationSupplementary tables
Genes (10): BTBD7 PCDHGA3 RTN3 DPH6 TRAIP ABHD13 CHST11 TNK2 BORA DNASE2B

Column: srep07857-s2.xls-SI_04_SCNA_SNP_genes_del-Unnamed_181
Caption: Supplementary InformationSupplementary tables
Genes (12): ADGRL4 ARHGAP11B PCDHGA2 RUBCNL ZIC5 PRG3 USP17L2 GALNT9 ARIH2 ALG3 TDP1 CCDC32

Column: srep07857-s2.xls-SI_04_SCNA_SNP_genes_del-Unnamed_182
Caption: Supplementary InformationSupplementary tables
Genes (12): TADA3 CD96 PROSER1 KNSTRN SLC71A1 ZNF839 XKR5 DPH6 GGACT WASHC3 RBM14 PCDHGA1

Column: srep07857-s2.xls-SI_04_SCNA_SNP_genes_del-Unnamed_183
Caption: Supplementary InformationSupplementary tables
Genes (10): CCDC32 CEP83 BMF KBTBD6 CRTAP RBM15 KCNMB2 CDC42EP2 TDRD3 SPATA7

Column: srep07857-s2.xls-SI_04_SCNA_SNP_genes_del-Unnamed_184
Caption: Supplementary InformationSupplementary tables
Genes (11): CDADC1 STARD13 YLPM1 DCLRE1B PCDHB15 EIF3M KNSTRN ATG7 STAG1 GPN3 SHF

Column: srep07857-s2.xls-SI_04_SCNA_SNP_genes_del-Unnamed_185
Caption: Supplementary InformationSupplementary tables
Genes (12): CAB39L NPRL2 NUGGC IGF2BP2 PCDHB14 GLTP TEX30 WDR77 NXF1 KCNK13 DUOXA1 BMF

Column: srep07857-s2.xls-SI_04_SCNA_SNP_genes_del-Unnamed_186
Caption: Supplementary InformationSupplementary tables
Genes (9): DIAPH3 EPS8L3 CLDN16 CCDC177 EPSTI1 KAT5 SHF CXCR6 PCDHB13

Column: srep07857-s2.xls-SI_04_SCNA_SNP_genes_del-Unnamed_187
Caption: Supplementary InformationSupplementary tables
Genes (11): DUOXA1 ADPRHL1 ZNRD2 CHST14 CSPG5 PCDHB12 POLQ CCDC70 VTCN1 C14orf132 ARL6IP4

Column: srep07857-s2.xls-SI_04_SCNA_SNP_genes_del-Unnamed_188
Caption: Supplementary InformationSupplementary tables
Genes (10): ALDH1L1 DDX24 GOLM2 CHL1 COG3 TTLL7 SLITRK1 DRAP1 TAOK3 PCDHB11

Column: srep07857-s2.xls-SI_04_SCNA_SNP_genes_del-Unnamed_189
Caption: Supplementary InformationSupplementary tables
Genes (12): POP5 CHST14 TUBGCP5 SETDB2 DEFB103A TAF6L RPAP2 PDIA5 ARPP21 ADCK1 KCTD12 PCDHB10

Column: srep07857-s2.xls-SI_04_SCNA_SNP_genes_del-Unnamed_190
Caption: Supplementary InformationSupplementary tables
Genes (12): GOLM2 OR4F21 DENND2D TMEM63C SCGB1D2 ANAPC5 TGM7 ARL11 TOPBP1 KATNAL1 PCDHB9 CCR9

Column: srep07857-s2.xls-SI_04_SCNA_SNP_genes_del-Unnamed_191
Caption: Supplementary InformationSupplementary tables
Genes (11): CATSPER2 USP19 SCGB1D1 WDFY2 ANAPC7 HHLA2 KBTBD7 RHOJ TUBGCP5 PCDHB8 RPF1

Column: srep07857-s2.xls-SI_04_SCNA_SNP_genes_del-Unnamed_192
Caption: Supplementary InformationSupplementary tables
Genes (11): SIKE1 FSTL1 CELF1 TRIAP1 LEO1 SLITRK6 GALNT16 SLC38A3 PCDHB7 TEX29 TGM7

Column: srep07857-s2.xls-SI_04_SCNA_SNP_genes_del-Unnamed_193
Caption: Supplementary InformationSupplementary tables
Genes (11): MRPL3 PCDHB6 CATSPER2 EBPL NT5DC3 TRIM45 NIPA1 FAM90A7 OR5I1 PLEKHH1 CYB561D2

Column: srep07857-s2.xls-SI_04_SCNA_SNP_genes_del-Unnamed_194
Caption: Supplementary InformationSupplementary tables
Genes (11): FAM90A8 PCDHB4 PLA2G4E VPS29 LEO1 UNC79 YIF1A PDCD10 TMEM115 TMTC4 VANGL1

Column: srep07857-s2.xls-SI_04_SCNA_SNP_genes_del-Unnamed_195
Caption: Supplementary InformationSupplementary tables
Genes (12): PCDHB3 BEGAIN ST6GALNAC5 FAM90A18 TRIM69 EHD1 MEDAG CSNK1A1L NIPA1 TPCN1 RNF13 RPP14

Column: srep07857-s2.xls-SI_04_SCNA_SNP_genes_del-Unnamed_196
Caption: Supplementary InformationSupplementary tables
Genes (11): ZIC5 FAM90A9 SSH1 PLA2G4E GPR61 FAM107A PCDHB2 MGLL SLAIN1 STIP1 PPP4R4

Column: srep07857-s2.xls-SI_04_SCNA_SNP_genes_del-Unnamed_197
Caption: Supplementary InformationSupplementary tables
Genes (12): TRIM69 ZNF410 SYDE2 MRAS CLP1 GGACT FAM90A10 TERB2 RHOF PCDHAC2 WDR6 PRR20A

Column: srep07857-s2.xls-SI_04_SCNA_SNP_genes_del-Unnamed_198
Caption: Supplementary InformationSupplementary tables
Genes (9): NGB VSIG10 SPACA7 PCDHAC1 KBTBD6 RASSF1 SF3B2 COPG1 ZNF644

Column: srep07857-s2.xls-SI_04_SCNA_SNP_genes_del-Unnamed_199
Caption: Supplementary InformationSupplementary tables
Genes (11): GCOM1 PCDHA13 CCDC85B LRRC8C STARD13 RBM25 SLITRK3 TERB2 NISCH TESC RNF113B

Column: srep07857-s2.xls-SI_04_SCNA_SNP_genes_del-Unnamed_200
Caption: Supplementary InformationSupplementary tables
Genes (8): N4BP2L1 NLGN1 VIPAS39 DEFB107B PROK1 PARPBP PCDHA12 TREX1

Column: srep07857-s2.xls-SI_04_SCNA_SNP_genes_del-Unnamed_201
Caption: Supplementary InformationSupplementary tables
Genes (11): GCOM1 SCN11A SMOC1 TPTE2 FAM216B DEFB104B PSRC1 NCBP2 SLC6A15 PCDHA11 PLAAT3

Column: srep07857-s2.xls-SI_04_SCNA_SNP_genes_del-Unnamed_202
Caption: Supplementary InformationSupplementary tables
Genes (9): RIC8B LACC1 PCDHA10 EPSTI1 MOAP1 TUSC2 DEFB106B MYH15 PTGDR2

Column: srep07857-s2.xls-SI_04_SCNA_SNP_genes_del-Unnamed_203
Caption: Supplementary InformationSupplementary tables
Genes (9): TWF2 ZP1 SLITRK1 TMCO5A APPL2 PLCH1 PCDHA8 DEFB105B STRIP1

Column: srep07857-s2.xls-SI_04_SCNA_SNP_genes_del-Unnamed_204
Caption: Supplementary InformationSupplementary tables
Genes (11): ZSCAN29 TRAK1 HNRNPA1L2 IRF2BPL TMCC1 KCTD12 PCDHA7 SBNO1 C8orf58 NEXN KDM2A

Column: srep07857-s2.xls-SI_04_SCNA_SNP_genes_del-Unnamed_205
Caption: Supplementary InformationSupplementary tables
Genes (10): TNIK ARL11 PCDHA6 DRAM1 TMCO5A PALS1 TTBK2 DEFB135 ATG2A DHX30

Column: srep07857-s2.xls-SI_04_SCNA_SNP_genes_del-Unnamed_206
Caption: Supplementary InformationSupplementary tables
Genes (12): DGKH ZSCAN29 DEFB136 PCDHA5 INF2 HENMT1 MCF2L2 CDAN1 GANAB SACM1L WDFY2 SVOP

Column: srep07857-s2.xls-SI_04_SCNA_SNP_genes_del-Unnamed_207
Caption: Supplementary InformationSupplementary tables
Genes (11): PCDHA4 TTBK2 BCL11B GBP4 DEFB134 CCDC122 STRC PLXND1 DTX4 SCAP STAB2

Column: srep07857-s2.xls-SI_04_SCNA_SNP_genes_del-Unnamed_208
Caption: Supplementary InformationSupplementary tables
Genes (9): VEZT CDAN1 NUP160 DNAAF4 ATP11B PCDHA3 GBP5 GPR180 OTUB2

Column: srep07857-s2.xls-SI_04_SCNA_SNP_genes_del-Unnamed_209
Caption: Supplementary InformationSupplementary tables
Genes (10): FNBP4 EXOSC7 ZFYVE21 STRC STOML3 DNAJC13 CSNK1A1L PCDHA2 MBOAT4 SSX2IP

Column: srep07857-s2.xls-SI_04_SCNA_SNP_genes_del-Unnamed_210
Caption: Supplementary InformationSupplementary tables
Genes (11): CLCF1 CAND2 ZCCHC8 OTUD7A U2SURP RXFP2 DNAAF4 DEFB109B OLFM3 COMMD6 PCDHA1

Column: srep07857-s2.xls-SI_04_SCNA_SNP_genes_del-Unnamed_211
Caption: Supplementary InformationSupplementary tables
Genes (9): TEX26 VPS8 WDR25 CLASP2 DNAI3 FAM89B CLYBL SCYL2 SPRED1

Column: srep07857-s2.xls-SI_04_SCNA_SNP_genes_del-Unnamed_212
Caption: Supplementary InformationSupplementary tables
Genes (9): SLAIN1 RAD54L2 OTUD7A POLR3B PGBD4 SYNE3 METTL21C FAM90A14 MAB21L3

Column: srep07857-s2.xls-SI_04_SCNA_SNP_genes_del-Unnamed_213
Caption: Supplementary InformationSupplementary tables
Genes (11): STAB1 ZC2HC1C SPRED1 CHFR POLA2 ACAP2 PRR20A MAPDA ERICH6B SLC44A3 FAM86B2

Column: srep07857-s2.xls-SI_04_SCNA_SNP_genes_del-Unnamed_214
Caption: Supplementary InformationSupplementary tables
Genes (12): FGD6 ANAPC13 SPAG11A RIOX1 CBY2 PGBD4 NMUR2 GPD1L RNF113B EXD1 ATXN7L2 FLRT1

Column: srep07857-s2.xls-SI_04_SCNA_SNP_genes_del-Unnamed_215
Caption: Supplementary InformationSupplementary tables
Genes (10): CLMN C5orf15 FSIP1 MTCH2 RFTN1 MAPDA WSB2 ARMC8 DLEU7 CFAP276

Column: srep07857-s2.xls-SI_04_SCNA_SNP_genes_del-Unnamed_216
Caption: Supplementary InformationSupplementary tables
Genes (11): FAM124A NDUFA12 CATSPERB TRPC7 EXD1 FAM216B RHOV NBEAL2 RMP64 ASB17 FJX1

Column: srep07857-s2.xls-SI_04_SCNA_SNP_genes_del-Unnamed_217
Caption: Supplementary InformationSupplementary tables
Genes (10): KIAA1549L LACC1 FSIP1 ZC3H14 FAM227B WWTR1 DIABLO LRRC39 KCTD16 NUP210

Column: srep07857-s2.xls-SI_04_SCNA_SNP_genes_del-Unnamed_218
Caption: Supplementary InformationSupplementary tables
Genes (9): DEFA1B RHOV RIN3 ANKS1B PCDHB16 PLCL2 PRDX5 NECTIN3 UBR1

Column: srep07857-s2.xls-SI_04_SCNA_SNP_genes_del-Unnamed_219
Caption: Supplementary InformationSupplementary tables
Genes (11): CHPT1 ABTB2 SLC25A30 HMHB1 DRAM2 TIPARP ANKRD28 DGLUCY FAM227B PATL2 HNRNPA1L2

Column: srep07857-s2.xls-SI_04_SCNA_SNP_genes_del-Unnamed_220
Caption: Supplementary InformationSupplementary tables
Genes (11): BRMS1 ZBED8 UBR1 BBOF1 UBXN7 FAM90A19 CIMAP3 TMCC3 LPCAT4 TASOR NALCN

Column: srep07857-s2.xls-SI_04_SCNA_SNP_genes_del-Unnamed_221
Caption: Supplementary InformationSupplementary tables
Genes (12): PATL2 C1orf162 CATSPERZ TMEM121 PITPNM2 KLHL18 HS6ST3 ARHGEF26 ZNF705D SIL1 B3GLCT PLA2G4F

Column: srep07857-s2.xls-SI_04_SCNA_SNP_genes_del-Unnamed_222
Caption: Supplementary InformationSupplementary tables
Genes (11): LPCAT4 DGKH EP400 LARS2 DAOA ARAP3 LRRC57 ZBTB20 SGPP1 SYT6 PAMR1

Column: srep07857-s2.xls-SI_04_SCNA_SNP_genes_del-Unnamed_223
Caption: Supplementary InformationSupplementary tables
Genes (10): SAMD13 ZDHHC5 FAM162A PLA2G4F CAPN7 LYSMD2 CCDC122 DHX37 PCYOX1L AMN

Column: srep07857-s2.xls-SI_04_SCNA_SNP_genes_del-Unnamed_224
Caption: Supplementary InformationSupplementary tables
Genes (10): NUTM1 LRRC57 GPR180 CCNJL FBRSL1 C1orf52 PCOLCE2 SLIRP ATL3 MKRN2

Column: srep07857-s2.xls-SI_04_SCNA_SNP_genes_del-Unnamed_225
Caption: Supplementary InformationSupplementary tables
Genes (10): LYSMD2 DDX55 STOML3 TLCD4 ZNF705G WDR72 DNAL1 TKFC SEC22A SH3TC2

Column: srep07857-s2.xls-SI_04_SCNA_SNP_genes_del-Unnamed_226
Caption: Supplementary InformationSupplementary tables
Genes (8): SAP30L COMMD6 NTN4 NBPF4 GPR160 RPS6KL1 FBXL2 NUTM1

Column: srep07857-s2.xls-SI_04_SCNA_SNP_genes_del-Unnamed_227
Caption: Supplementary InformationSupplementary tables
Genes (11): B3GAT3 TRPV4 SLC24A5 TXNDC15 ABHD14A WDR72 SLC30A7 CHAMP1 FETUB SYT16 CLYBL

Column: srep07857-s2.xls-SI_04_SCNA_SNP_genes_del-Unnamed_228
Caption: Supplementary InformationSupplementary tables
Genes (7): NPHP3 NDFIP1 FBXO3 PRTG IFI27L2 LHX5 POC1A

Column: srep07857-s2.xls-SI_04_SCNA_SNP_genes_del-Unnamed_229
Caption: Supplementary InformationSupplementary tables
Genes (8): ATP2C1 AMER2 EHF CNOT10 SETD3 SUDS3 SLC24A5 FBXO38

Column: srep07857-s2.xls-SI_04_SCNA_SNP_genes_del-Unnamed_230
Caption: Supplementary InformationSupplementary tables
Genes (10): COA8 SIAH3 DENND2C USP12 TMEM158 PRTG OR5L2 YIPF5 LAMP3 ACTR6

Column: srep07857-s2.xls-SI_04_SCNA_SNP_genes_del-Unnamed_231
Caption: Supplementary InformationSupplementary tables
Genes (10): TIGD6 GBP6 PPP1R14B HHIPL1 OR4N4 KCNRG NDUFAF3 MTIF3 C12orf43 KCNMB3

Column: srep07857-s2.xls-SI_04_SCNA_SNP_genes_del-Unnamed_232
Caption: Supplementary InformationSupplementary tables
Genes (9): TIMM10 MORC1 PLPPR5 TMEM272 VPS33A GSX1 GON7 THUMPD3 SPRY4

Column: srep07857-s2.xls-SI_04_SCNA_SNP_genes_del-Unnamed_233
Caption: Supplementary InformationSupplementary tables
Genes (12): MYRIP OR4N4 STON2 SERP1 FNDC7 UBAC2 MYEOV RSRC2 ERICH6B DEFB4B TSLIG3B SLC4A9

Column: srep07857-s2.xls-SI_04_SCNA_SNP_genes_del-Unnamed_234
Caption: Supplementary InformationSupplementary tables
Genes (9): AACS BSCL2 CIPC GOLIM4 PLA2G4D PTPN23 SLC25A2 CBY2 SASS6

Column: srep07857-s2.xls-SI_04_SCNA_SNP_genes_del-Unnamed_235
Caption: Supplementary InformationSupplementary tables
Genes (8): PAPLN DNAH1 TSLIG3B NUP37 ACAD9 ELP4 HFM1 DLEU7

Column: srep07857-s2.xls-SI_04_SCNA_SNP_genes_del-Unnamed_236
Caption: Supplementary InformationSupplementary tables
Genes (11): DDX54 HIGD1A PLA2G4D PCBD2 FAM181A ASTE1 GOLGA6L1 PRPF19 FAM124A UBL4B FREM2

Column: srep07857-s2.xls-SI_04_SCNA_SNP_genes_del-Unnamed_237
Caption: Supplementary InformationSupplementary tables
Genes (9): NEK5 NOC4L ALG14 SUSD5 KLF15 MACROD1 PSD2 GOLGA8G BTBD6

Column: srep07857-s2.xls-SI_04_SCNA_SNP_genes_del-Unnamed_238
Caption: Supplementary InformationSupplementary tables
Genes (9): ERC2 SPAG17 GOLGA6L1 EFCAB11 SLC43A3 CYSTM1 TMEM255B GNPTAB GTPBP8

Column: srep07857-s2.xls-SI_04_SCNA_SNP_genes_del-Unnamed_239
Caption: Supplementary InformationSupplementary tables
Genes (9): TAGLN3 APPL1 COMMD9 HIPK1 SPINK7 EEF1AKMT1 B3GNT4 CHURC1 GOLGA8G

Column: srep07857-s2.xls-SI_04_SCNA_SNP_genes_del-Unnamed_240
Caption: Supplementary InformationSupplementary tables
Genes (8): GPR171 SKA3 HAVCR2 MIDEAS HACL1 PACSIN3 KCTD4 TCTN1

Column: srep07857-s2.xls-SI_04_SCNA_SNP_genes_del-Unnamed_241
Caption: Supplementary InformationSupplementary tables
Genes (9): MICU2 SAC3D1 TTLL3 NHLRC3 SMIM3 SEC61A1 EPHX4 LIN52 ACSS3

Column: srep07857-s2.xls-SI_04_SCNA_SNP_genes_del-Unnamed_242
Caption: Supplementary InformationSupplementary tables
Genes (9): SPATA13 NEK9 AKNAD1 OGFOD2 GNL3 FCHSD1 SCHIP1 SERP2 SNX15

Column: srep07857-s2.xls-SI_04_SCNA_SNP_genes_del-Unnamed_243
Caption: Supplementary InformationSupplementary tables
Genes (9): PIK3R4 CNTN6 VPS37B LNX2 XTBD1 EXOC3L4 MCOLN2 SERTM1 RHOD

Column: srep07857-s2.xls-SI_04_SCNA_SNP_genes_del-Unnamed_244
Caption: Supplementary InformationSupplementary tables
Genes (9): EFEMP2 COL24A1 PODXL2 TIMD4 WDR20 SLC25A30 LSM3 POTEB BBS10

Column: srep07857-s2.xls-SI_04_SCNA_SNP_genes_del-Unnamed_245
Caption: Supplementary InformationSupplementary tables
Genes (9): SPRING1 ZDHHC20 ZNF300 IFT43 RBMS3 GLDN TRAT1 ST6GALNAC3 KCNK4

Column: srep07857-s2.xls-SI_04_SCNA_SNP_genes_del-Unnamed_246
Caption: Supplementary InformationSupplementary tables
Genes (10): MYOZ3 FMN1 NKIRAS1 UBXN1 WDR89 TCTN2 MAGI3 NMD3 PAN3 POTEB

Column: srep07857-s2.xls-SI_04_SCNA_SNP_genes_del-Unnamed_247
Caption: Supplementary InformationSupplementary tables
Genes (9): TAFA3 NALCN COMMD2 NAA25 SPCS1 AHNAK2 SLC35A4 APIP GLDN

Column: srep07857-s2.xls-SI_04_SCNA_SNP_genes_del-Unnamed_248
Caption: Supplementary InformationSupplementary tables
Genes (8): TRMT61A FMN1 EEIG2 SETD2 TMX2 PWWP2A A4GNT SLC8B1

Column: srep07857-s2.xls-SI_04_SCNA_SNP_genes_del-Unnamed_249
Caption: Supplementary InformationSupplementary tables
Genes (8): CEP290 SYPL2 HS6ST3 DBR1 C1QTNF2 GAL PRSS50 TDRD9

Column: srep07857-s2.xls-SI_04_SCNA_SNP_genes_del-Unnamed_250
Caption: Supplementary InformationSupplementary tables
Genes (7): CYB561D1 ANKRD9 SCGB3A2 RNF34 ZNF639 RBM15B KMT5B

Column: srep07857-s2.xls-SI_04_SCNA_SNP_genes_del-Unnamed_251
Caption: Supplementary InformationSupplementary tables
Genes (7): CCDC92 AK7 ZNF326 CLDN18 GMPPB PPARGC1B HSD17B12

Column: srep07857-s2.xls-SI_04_SCNA_SNP_genes_del-Unnamed_252
Caption: Supplementary InformationSupplementary tables
Genes (8): BTBD8 IFI27L1 MTERF2 TIMMDC1 AFAP1L1 USP50 SIAH3 TMEM216

Column: srep07857-s2.xls-SI_04_SCNA_SNP_genes_del-Unnamed_253
Caption: Supplementary InformationSupplementary tables
Genes (9): PUS1 SLC15A3 CLBA1 PPM1J TEX9 LMCD1 KCNRG GRPEL2 RSRC1

Column: srep07857-s2.xls-SI_04_SCNA_SNP_genes_del-Unnamed_254
Caption: Supplementary InformationSupplementary tables
Genes (9): ACAD10 CCDC9B PLD4 TMEM272 LSM11 PLA1A USP50 PHF21A ARHGEF3

Column: srep07857-s2.xls-SI_04_SCNA_SNP_genes_del-
Caption: Supplementary InformationSupplementary tables
Genes (10): GPR151 CCDC18 TEX9 MS4A4A SLC46A3 ADSS1 AMOTL2 GLT8D2 VILL TIPE3

Column: srep07857-s2.xls-SI_09_Functional_Somatic_Mut-Gene
Caption: Supplementary InformationSupplementary tables
Genes (89): IDH1 POTEG RPS27 TFEC OR51S1 NMS C8A VEGFC ZNF98 SPAG16 CNOT9 TP53 USP17L2 SPOCK3 ACSM2B KNSTRN EMG1 MRPS31 RBM11 WDR12 RAC1 TMCO5A FRG2B GK2 AREG HNF4G LCE1B PRIM2 TAF1A STARD6 TMT1B TBC1D3B ZNF99 CRB1 VSNL1 AGXT2 TRAT1 TPTE2 SPRR2G MEOX2 TRIM58 CFAP92 GML PSG4 PARM1 PRSS48 ACD OR8D4 PTEN CDK4 WHR1 EIF3D SERPINB3 HHLA2 BRAF LUZP2 CDH9 LIN7A DMC1 DACH1 DEFB114 ZNF679 ARL16 OXA1L DEFB112 GRXCR2 MPP7 SNAP91 HBG1 CLEC4E UGT2A1 NRAS FABP2 SLC38A4 GRXCR1 ELF5 DEFB119 TMEM216 MKX PRB2 FUT1 PPP6C HBD RERG H2AC1 CDKN2A RUNX1T1 BAGE DEFB118

Column: srep07857-s2.xls-SI_10_Synonymous_Somatic_Mut-Gene
Caption: Supplementary InformationSupplementary tables
Genes (9): CRB1 TMEM216 CDKN2A TBC1D3B PSG4 SNAP91 TPTE2 SPOCK3 DACH1
